Source: Rummagene, which extracts columns of genes from supplementary tables. Genes are given as human symbols even where the study used another organism, and not in the table's order.

Genes (5): IL10, IL17A, IL2, IL4, IL6
Column: 12974_2022_Article_2390.nxml--Cytokine
Caption: was approved by the Ethics Committees of Children’s Health Ireland (CHI) at Tallaght (Ref: 20**1**)  Cytokines in children with TBI versus controlsIL-2IL-4IL-6IL-8IL-10IL-17ATNF-αIFN-γ

Paper: PMC8822689
